Gene lists read by software from the paper's tables and supplementary files (Rummagene). Names were converted to human gene symbols, whatever the organism studied; row order is not kept.

Genes (22): ANXA5, AXL, C1QTNF1, CARHSP1, CD300C, CPXM1, DDR2, EGF, FCRL4, GRN, HAMP, LPO, MIA, MTHFS, NFATC4, ORMDL3, SMIM1, SOCS3, THBS4, TLR2, XG, ZNF20
Column: table_s2_bbaf088.xlsx-Sheet1-Unnamed_2

Paper: PMC11891661
